Source: Rummagene, which extracts columns of genes from supplementary tables. Genes are given as human symbols even where the study used another organism, and not in the table's order.

Genes (39): ACOX1 ANKRD13A ANKRD13D BIRC3 BIRC7 CALM2 CBLB DBF4B INTS3 LRSAM1 NUDT6 PELI1 PELI2 POLI RFWD3 RNF11 RNF111 RNF13 RNF135 RNF34 RNF4 SLC9B2 STUB1 TRIM11 TRIM21 TRIM52 TSPAN17 UBA1 UBE2B UBE2C UBE2D2 UBE2D3 UBE2E1 UBE2E2 UBE2O UBE2S UBE2T UBE3A XIAP
Column: embj0033-2581-sd11.pdf-1-Gene_ID

Genes (9): RBP2 RHBDD1 RIOK3 RNF182 SMURF1 THRA TRIM23 UBE2R2 UBQLN4
Column: embj0033-2581-sd11.pdf-2-RNF122

Genes (42): APPL1 ASCC2 BAP1 CD74 CUEDC1 DCUN1D1 DNAJB2 DNAJB6 EPHA1 FKBP6 GRIPAP1 HBS1L HGS HIP1 ILRUN MINDY3 MSL3 NEK10 NPLOC4 RAB3IL1 RAD23A RHBDD1 RIOK3 RNF141 SQSTM1 STAM STAM2 TAB1 TNIP2 TOM1 TOM1L2 TRAF2 UBAC1 UBAP1 UBASH3B UBE2D3 UBE2V1 UBQLN4 UBXN6 UBXN7 YAF2 ZFAND5
Column: embj0033-2581-sd11.pdf-3-Gene_ID

Genes (34): APEX2 ATXN3 CARD14 CCDC69 CEP85 CRELD1 DCUN1D2 DENND6B EPN1 FAF2 FAM184A GGA2 HIP1R IMPACT KRT36 MSL3 ODF2 PLEKHB2 PSMD4 RABEP2 RAD51AP1 RBCK1 RNF114 RNF126 SPART TNIP1 UBE2G1 UBE2K UBQLN1 UCHL5 UFD1 USP28 YAF2 ZFAND3
Column: embj0033-2581-sd11.pdf-4-RAD18

Paper: PMC4282369
